Paper: PMC9595068
Gene lists read by software from the paper's tables and supplementary files (Rummagene). Names were converted to human gene symbols, whatever the organism studied; row order is not kept.

Column: tacg-15-153.nxml--Gene
Caption: The molecular results are shown in **Table 2**  Molecular Results of Cases with Noonan Syndrome and Related DisordersPTPN11BRAFSOS1c.1444_1445delRAF1HRASKRASSHOC2LZTR1RIT1NF1c.1403C>T
Genes (10): NF1, BRAF, PTPN11, HRAS, RIT1, KRAS, RAF1, SHOC2, LZTR1, SOS1
